Paper: PMC5355292
Source: Rummagene, which extracts columns of genes from supplementary tables. Genes are given as human symbols even where the study used another organism, and not in the table's order.

Column: oncotarget-08-11629.nxml--Gene
Caption: water of RNA enzyme was added to dilute the substance at a ratio of 1:**2**  The primer sequences for quantitative real-time polymerase chain reactionSDF-1CXCR4NGFBDNFGFAPGAP-43GAPDH
Genes (6): BDNF, CXCR4, GAP43, GAPDH, GFAP, NGF
